Source: Rummagene, which extracts columns of genes from supplementary tables. Genes are given as human symbols even where the study used another organism, and not in the table's order.

Genes (6): F7, F11, F8, F10, F12, F9
Column: 11356_2023_Article_26982.nxml--Factors_1
Caption: 1, 2, …, 12; Therefore, the weights of overall goal are shown in Table **15**  Factor weight rank of overall factorsF7F8F9F10F11F12

Paper: PMC10122203
